Paper: PMC12427391
Source: Rummagene, which extracts columns of genes from supplementary tables. Genes are given as human symbols even where the study used another organism, and not in the table's order.

Column: animals-15-02560.nxml-Table_7-Gene
Genes (9): MBL2, ITIH3, H2AZ2, KERA, ANGPTL7, NPM1, FETUB, STIMATE, ITIH2
